Paper: PMC9358565
Gene lists read by software from the paper's tables and supplementary files (Rummagene). Names were converted to human gene symbols, whatever the organism studied; row order is not kept.

Column: sj-docx-1-tct-10.1177_15330338221118202.docx-0-Gene
Caption: sj-docx-1-tct-10.1177_15330338221118202 - Supplemental material for HSP90AB1 Promotes the Proliferation, Migration, and Glycolysis of Head and Neck Squamous Cell Carcinoma  Click here for additional data file
Genes (12): ALDOA, ENO1, ENO2, HK2, HSP90AA1, HSP90AB1, HSP90B1, LDHA, PFKL, PGK1, PKM, TRAP1
